Source: Rummagene, which extracts columns of genes from supplementary tables. Genes are given as human symbols even where the study used another organism, and not in the table's order.

Genes (5): HSPA5, TUBA1B, SRC, ACTB, ALB
Column: 41419_2021_4221_MOESM1_ESM.doc-0-Gene
Caption: of cancer cells in a dose- and time-dependent manner (Fig. 1A and Supplementary Fig. **S1A**)  Supplementary Figures and Tables

Paper: PMC8511016
